Paper: PMC6929111
Source: Rummagene, which extracts columns of genes from supplementary tables. Genes are given as human symbols even where the study used another organism, and not in the table's order.

Column: ijms-20-05847.nxml--Proteins; ijms-20-05847.nxml--Name_and_Ensembl_ID
Caption: three templates (query cover > 30%) were selected as templates for subsequent homology modeling (**Table 9**)  Protein modelingSUGP1DHX16FUSHNRNPRDHX15NAA38SKIV2L2PLRG1
Genes (8): DHX15, DHX16, FUS, HNRNPR, MTREX, NAA38, PLRG1, SUGP1
